Paper: PMC10063684
Gene lists read by software from the paper's tables and supplementary files (Rummagene). Names were converted to human gene symbols, whatever the organism studied; row order is not kept.

Column: 41392_2023_1338_MOESM4_ESM.xlsx-MSCs_and_HCs-Unnamed_2
Caption: B cells, and macrophages have close ties with MSCs (Fig. 4a and Supplementary Table **3**)  Supplementary Table 3
Genes (102): CTSG, CD22, ITGB2, CCL3, CDH1, RETN, TNFSF13B, PDGFB, LAMB2, F11R, MPZL1, MDK, IBSP, BTLA, GAS6, FN1, HLA-DOA, CD99, HLA-DQB1, SELL, CDH5, HLA-DQA1, PTN, SEMA4D, PF4V1, NCAM1, ANXA1, ANGPT1, MIF, COL1A1, THBS2, CLDN11, TNC, HLA-DQA2, PROS1, ANGPT2, CXCL1, DLK1, HLA-DRB1, MAG, GP1BA, EFNA5, COL6A3, LAMA4, CXCL8, THBS1, CXCL12, CCL3L3, SELPLG, COL6A2, EFNA1, IGF2, ANGPTL4, ICAM1, SEMA5A, NAMPT, LAMC1, ICAM2, HLA-DRA, SEMA6D, ADGRE5, GRN, SPP1, PRSS2, OSM, COL6A1, CADM1, SEMA4A, CXCL3, CCL5, CXCL2, PF4, CSF1, LAMB1, TNF, HLA-DPA1, PECAM1, EFNA4, CCL2, SELE, CDH15, APP, ESAM, THY1, HSPG2, PDGFA, HLA-DPB1, RARRES2, COL1A2, PDGFC, IL7, CCL14, HLA-DRB5, CD34, CD48, LGALS9, CDH2, HLA-DMA, SIGLEC1, HLA-DMB, PTPRC, IL16

Column: 41392_2023_1338_MOESM4_ESM.xlsx-MSCs_and_HCs-Unnamed_3
Caption: B cells, and macrophages have close ties with MSCs (Fig. 4a and Supplementary Table **3**)  Supplementary Table 3
Genes (77): TNFRSF17, CDH1, PILRA, TEK, GLG1, F11R, FPR2, NOTCH1, MPZL1, CD244, NOTCH3, ACKR1, SELE, CDH11, F2R, NCAM1, F2RL3, FPR1, CD47, FGFR1, CDH2, CD72, SDC2, CMKLR1, VCAM1, PLXNA1, CLDN11, PTPRC, NOTCH4, CD34, CSF1R, PDGFRB, SORT1, DAG1, ICAM2, CD4, NUCLEOLIN, INSR, CAP1, MRC1, IGF2R, CDH15, HAVCR2, CD36, NOTCH2, LRP1, TNFRSF1A, CD99, CD44, SELP, SPN, CD55, PDGFRA, TNFRSF13C, AXL, TNFRSF1B, CD22, PECAM1, TLR4, CD226, SELL, EPHA2, CXCR4, CADM1, ICAM1, PLXNB2, TNFRSF14, CCR2, CD74, CCR1, ESAM, SDC4, CXCR3, MAG, SDC3, GP6, CDH5

Column: 41392_2023_1338_MOESM4_ESM.xlsx-MSCs_and_HCs-Unnamed_8
Caption: B cells, and macrophages have close ties with MSCs (Fig. 4a and Supplementary Table **3**)  Supplementary Table 3
Genes (41): TNFSF13B, SEMA3B, IBSP, MPZ, SELE, PTPRC, ITGB2, THBS1, IL2, IL16, THY1, APP, CD34, SELL, CRYGC, SPP1, SEMA3F, BTLA, PTN, FN1, CD22, NAMPT, F11R, SELPLG, CDH1, PROS1, PECAM1, OSM, CD48, MAG, GP1BA, IGF1, MIF, CHDH, GRN, CDH5, NCAM1, ADGRE5, CD99, TNF, ESAM

Column: 41392_2023_1338_MOESM4_ESM.xlsx-CAR_cells_and_HCs-Unnamed_2
Caption: B cells, and macrophages have close ties with MSCs (Fig. 4a and Supplementary Table **3**)  Supplementary Table 3
Genes (106): CXCL2, LAMC1, CXCL12, COL6A2, KITLG, ICAM1, CCL3L3, LAMA4, PECAM1, F11R, MAG, ANGPTL4, COL1A2, TNFSF13B, PROS1, HLA-DMA, CDH5, CXCL8, LAMB1, SEMA6D, SEMA4A, HLA-DRB5, SELL, MIF, THBS1, DLK1, GP1BA, HLA-DQA1, COL6A3, PRSS2, SEMA4D, ANGPT1, IL7, HSPG2, CTSG, CSF1, CXCL3, CCL14, BTLA, ANGPT2, HLA-DMB, COL6A1, HLA-DOA, MDK, HLA-DQA2, PDGFC, CD22, RARRES2, RETN, IGF2, CCL3, SELPLG, APP, FN1, ITGB2, OSM, IBSP, GRN, PF4, ANGPTL2, LGALS9, HLA-DRB1, NAMPT, NCAM1, CADM1, PDGFB, TNF, ICAM2, COL4A1, JAG1, IL16, CD34, ANXA1, THBS2, PTN, CD99, PF4V1, TNC, CDH1, GAS6, SEMA4C, CCL5, MPZL1, SIGLEC1, CD46, HLA-DPB1, THY1, HLA-DRA, SPP1, CCL2, PDGFA, ADGRE5, CXCL1, CDH2, PTPRC, CD48, HLA-DPA1, CDH15, COL1A1, FGF7, HLA-DQB1, COL4A2, LAMB2, ESAM, SELE, POSTN

Column: 41392_2023_1338_MOESM4_ESM.xlsx-CAR_cells_and_HCs-Unnamed_3
Caption: B cells, and macrophages have close ties with MSCs (Fig. 4a and Supplementary Table **3**)  Supplementary Table 3
Genes (78): CD44, SELE, TNFRSF17, CSF1R, TNFRSF1B, MPZL1, NOTCH4, TNFRSF1A, ESAM, NCAM1, PDGFRB, CADM1, CD36, CD99, CDH5, PLXNB2, CD226, PILRA, TNFRSF13C, CXCR4, F11R, CD47, CDH1, ACKR1, CD55, GP6, TEK, PLXNA1, TNFRSF14, MAG, LRP1, CD74, CD72, SELL, LILRB3, CAP1, DAG1, CDH11, ICAM2, SDC2, SDC3, NOTCH3, TLR4, CXCR3, ICAM1, PTPRC, SELP, IGF2R, SPN, CDH2, CDH15, CCR1, INSR, CD34, CD22, F2R, KIT, NUCLEOLIN, JAG1, AXL, FPR1, GLG1, VCAM1, CMKLR1, PECAM1, HAVCR2, MRC1, PDGFRA, CD4, NOTCH2, F2RL3, SDC4, CCR2, FPR2, FGFR1, NOTCH1, SORT1, CD244

Column: 41392_2023_1338_MOESM4_ESM.xlsx-CAR_cells_and_HCs-Unnamed_8
Caption: B cells, and macrophages have close ties with MSCs (Fig. 4a and Supplementary Table **3**)  Supplementary Table 3
Genes (42): F11R, CDH5, IL16, CD34, BTLA, GRN, SPP1, CHDH, CRYGC, CD48, SEMA3F, IGF1, SELE, CD22, CD46, NAMPT, NCAM1, TNFSF13B, ADGRE5, KIT, TNF, SELL, FN1, OSM, CDH1, PTPRC, THY1, MAG, MIF, IL2, CD99, PROS1, SELPLG, THBS1, ESAM, APP, PECAM1, PTN, ITGB2, GP1BA, MPZ, IBSP

Column: 41392_2023_1338_MOESM3_ESM.xlsx-10X_DEGs-Unnamed_6
Caption: capture relatively rare BM stromal cells, we next performed scRNA-seq on the sorted non-hematopoietic CD**2**  Supplementary Table 2
Genes (1910): TMEM14B, DDT, PARP1, CLMP, TFR2, MOB1A, GLOD4, PTTG1IP, RNASEH2B, CHD4, GPM6B, TMSB15A, POMP, TPM2, AKIRIN1, LRPAP1, PMP22, MAGED2, RTF1, GPC3, RPL27, ATP5MJ, EMCN, FIBIN, ILF2, SNX5, MAP4, GNAI3, CLIC1, PCNP, NUDC, EWSR1, S100A11, NPR1, GNG7, NDUFA2, NCBP2, COL9A1, TNC, SMC2, LAMC1, PRPF38B, SNRPC, ETS2, TANK, ARPC5L, NXT1, CTSC, NAA10, FCER1G, CCT6A, SF3B2, KPNA2, PCM1, PUF60, PPDPF, EFEMP2, DLC1, CD74, DAZAP2, LGMN, RNASE6, PTMS, MTCH1, VRK1, IFI27L2, DDOST, RPL18A, NUPR1, RPL35, TSC22D3, NAP1L4, CIAO2A, GMFG, CD34, VAMP8, FAM167B, PSMD3, NT5C, PTN, MRPL41, HILPDA, SEMA5A, CASP4, PDLIM7, STRADB, TMEM119, RNASEH2C, ADPGK, RHNO1, GYPA, CD164, CSRP2, BEX3, SNRPA, LDHB, BZW1, QPCT, GNG11, MRPS12, BAX, PLIN2, CSE1L, UBA1, MS4A3, UQCRFS1, CLEC14A, TSC22D2, PAG1, UGP2, CPXM1, OST4, COLEC12, HNRNPA2B1, PRKCSH, MTRFR, MYCT1, SINHCAF, EIF4A3, DCXR, BNIP3L, RCN1, ENG, H2AZ2, PRELID1, HMG20B, STXBP2, COX8A, RILPL2, IRF1, CHST13, EZH2, HES1, ARF3, PPIC, UCHL1, ROMO1, SLC39A1, SLC35A2, SLC38A5, KDELR3, PABPN1, RPL29, APOLD1, APP, TMEM160, SUMO2, SRRM1, ABCD4, TCP1, HADH, TUBG1, MLF2, COL4A2, ACTN1, CDKN1A, PLAAT3, IBSP, ADAM12, WBP11, PEX13, SRSF1, NDUFA6, RPL26, BRK1, RPS23, LOX, ANKH, POLE3, SELENOP, HM13, APRT, ITGA6, FUS, F2R, FGFR1, FKBP7, XPO1, ALAD, PREB, CDC123, ACIN1, FOLR1, TACC3, PSMD7, ARID5B, RBM8A, ATP1B1, BMP1, RCSD1, DYNLL1, SEC13, CFDP1, SURF4, PDIA6, PPIA, MALL, APH1A, NR2F2, DYNC2I2, DPYSL2, PPP1CA, RPL18, CBR1, UQCC3, LSM6, INSIG2, HLA-E, CCT5, CAT, VMP1, UQCR10, UQCRC1, CLEC2D, NPDC1, CBFB, TYROBP, RPS7, ENY2, MDM4, ID2, PDIA4, CXCR4, FCN1, PDE4B, PCLAF, ICAM4, VIT, GLUL, NCOA4, GNAI2, PNN, POP7, RPL23A, MXRA8, COPB2, IGFBP2, RAMP1, BTG1, GGH, TGFB1, HAT1, PRKAR1A, SPATS2L, SLC44A2, PTCH1, PSMA7, ITGA5, PLVAP, CTSD, HNRNPH1, COL6A3, EPYC, C1orf162, HMGA1, MTUS1, PABPC1, NDUFA13, AP2M1, NIBAN3, HNRNPD, ADGRL4, FAT3, CLU, FBL, BCL2L12, AK2, FADS1, HNRNPR, TRA2A, DUT, NDUFB2, CBX5, REEP4, SRSF7, SEPTIN11, MCAM, PRDX4, TPM1, MAT2A, GNG4, SSR1, LMNB1, CTSK, NELFE, HSP90B1, KMT5A, MPHOSPH6, CFH, KRT18, FGFR1OP2, TSKU, MMP2, RPL12, DDX5, FN1, ALOX5AP, POLE4, MTHFD2, CHCHD2, GLT8D1, MDK, NFKBIA, SOD1, PTPRS, ZEB2, NDUFB6, EPOR, RPL11, CKS1B, NBPF14, XRCC6, JPT1, ZFR, SLC12A2, HMGN3, PAK1, CDH11, MRPS34, LUM, OLFML3, TIMM17A, RNF26, RAMP3, HDDC2, UNC5B, PRRC2C, ENO1, NIPA2, TMBIM6, CCND3, ERH, UBE2I, PAFAH1B3, GPSM3, CD38, RALY, ACTG1, RRBP1, SAT1, FDPS, SPTSSA, RHOA, PEBP1, DCK, NANS, TSC22D1, PSME1, RPL6, PSIP1, PPM1F, CYC1, NAA20, CALM3, CNN3, MRPL44, CCL14, HTRA1, TMEM147, CYBB, COX6B1, PIMREG, SF1, SLC16A3, CLTA, AUP1, PCDH12, MPDU1, SNRPE, IDH2, RPS20, MZT2B, PIM1, DNAJC9, PMF1-BGLAP, GLRX3, PRDX2, RPL28, RGS2, SSR3, BCL11A, MYL12B, EFNA1, PSMB2, SRSF4, HLA-C, SERPINE2, BICC1, ANKRD28, STOM, COL9A3, UBXN1, HCST, VPREB1, NDUFA12, MND1, HDGF, GPAA1, SLC4A1, ATP6V1G1, TSHZ2, RDH11, FTL, HNRNPUL1, UBE2D3, NUCB2, TAGLN2, GPC4, GIMAP4, RUVBL1, ACTN4, EI24, NREP, CYFIP2, CD19, CAPG, STEAP4, TMEM59, GGCT, CXCL12, ENSA, FRMD4B, VPREB3, ATP6V0B, MANF, NRP1, SDHA, CRIP2, RBBP4, TBL1XR1, DNAJA1, COXFA4, MAGED1, EIF4G2, PRMT1, IGSF6, DNAJB6, VDAC2, AKAP12, MYL12A, CSTB, CCDC3, PSMB3, UBC, LUC7L3, CCDC85B, CNN2, SMC1A, FOXP1, ARL4D, SNRNP70, SLC35B1, PYCARD, SEC61B, TMEM45A, RHOC, CLIC3, YTHDF2, EIF3K, S100A1, TKT, VWF, MAF, SRSF11, PRDX1, TPM3, NUSAP1, DNAJB11, MRPL42, PLEKHA5, LOXL4, CCDC124, RPL22L1, VCP, ZNF22, DDIT4, NHP2, PPIH, ASF1B, RPS5, GCA, RUVBL2, APLNR, RPL7, PSMB1, WASF2, SNRPB2, MAP1LC3B, SYPL1, SAP18, CHORDC1, HLA-DPB1, PTPRE, VSIR, KRAS, VPS29, RSL1D1, MYDGF, EIF3J, ATP5MF, CCNB1, NCAM1, GABARAP, UBA52, IFNGR2, NDUFAF3, UHRF1, BRD3, ELK3, PA2G4, VPS28, RPL24, PRPF31, EIF3L, SERP1, SNCA, FTH1, TOMM5, HSBP1, PKM, ENAH, PRCP, TBCA, SNRNP40, RPL13, SRSF10, CA2, HSPA9, EIF1, COMMD6, LITAF, SLIT2, P3H4, RPIA, FLNB, GTSE1, HLA-DPA1, KTN1, UBE2L3, TAF15, HMOX2, ARF1, RPS11, SPCS2, MATN3, TSPAN11, NFE2, HMGN2, RPS4X, P3H1, SNRPG, PLXND1, MMP14, TP53I11, SRSF3, STIP1, ATP5PB, COL3A1, AKR1B1, UFD1, LDHA, UBL7, COX5B, SNX3, TIMM10, IRF2BP2, SYF2, EID1, TGFB1I1, PLOD1, KDR, GTF2A2, COL6A2, MLXIP, CDCA7, PMAIP1, CHMP4C, LSM3, SQSTM1, SERPINI1, TSLIG3A, TMX2, LY6E, SLPI, DNAJC8, SLC39A13, PFN2, HLA-DMA, DAD1, DNMT1, RRM1, SSR4, STMN1, HPRT1, PSAP, STOML2, MT-CO2, NOC2L, RBBP7, CD68, MMP11, ATP5MG, P4HA2, CDC37, CDC20, ARHGDIA, SELENBP1, LSM5, TIMM8B, DHFR, MYBL2, MT-CO1, FADS2, PSMD2, EIF5AL1, CD24, GTPBP4, MAGI1, SFPQ, NDUFA9, OAZ2, LMNA, ITGAE, TK1, DYNLRB1, CD99, CYRIB, ITGB1, TMEM123, IFITM3, ACP1, PRDX3, NUCLEOLIN, OSBPL8, MYL4, RPLP2, RPL37, ST13, CMSS1, RANBP1, ALAS2, POLR2H, ACTR2, NPC2, PTPN6, CCNI, BMP3, RPL7A, PSMD14, C1D, ERRFI1, MAP1B, SRI, HMMR, CD151, MIF, PSMC1, PITHD1, HNRNPA1, TXNIP, NFIB, LTB, RBP4, MYL6B, MCM5, LYZ, TPGS2, IDI1, RBX1, TOP1, THOC3, STAB1, RPL5, TMSB4X, RPS27L, ATP5F1E, CYB5B, PSMD11, RPL19, STC1, MGP, LRRC59, BOLA3, MT-ND3, NUCKS1, SOX4, NUCB1, GLG1, HNRNPAB, HHEX, SMIM1, HINT1, CISD2, PFDN5, TMSB10, CDH15, NBEAL1, RPA1, PLAC8, SH3BP5, DLGAP5, COX7A2, ASS1, CAPRIN1, PTBP1, USP15, RPL31, RPA2, ANGPT1, AKR1A1, EIF3I, FECH, EEF2, CAMLG, KLF6, S100A10, SUMO1, SLIRP, YWHAZ, CALD1, MCM7, PSMC5, PSMB8, TXNDC17, BCLAF1, NECTIN2, LSM8, IFITM5, ANP32E, PSMB5, RPS10, PSMG3, NID1, CARHSP1, SET, CPSF6, SELL, TFRC, NMT2, ORC6, MMP16, NDUFB9, KDELR1, AHCY, NOP58, SNRPB, CD81, ADIRF, SYNCRIP, GADD45GIP1, C1R, CCDC88A, SMARCA5, HDAC7, NDUFA1, DHX15, ADISSP, CDCA8, CCL3, SELENOM, TYMS, RPN2, EPB42, RAC2, SRRM2, GLO1, NINJ1, MYO1F, ANXA2, SOX11, NR2F1, DAP, AIF1, MRPS18C, VDAC3, CIRBP, ISOC2, RPL14, SNX6, ARL6IP4, POLR2E, SRP9, IGFBP7, HSPB1, MIA, KLF1, TOP2A, PPM1G, ITM2A, HINT2, SRSF5, FABP4, RRP7A, JTB, PEA15, RGS19, MRPL52, CD44, RBMX, HERPUD1, ITM2C, NARS1, NDUFS8, RETN, PHOSPHO1, ENPP1, PSMC4, CD53, TTC3, DDX39A, TPST1, SDC2, SLC25A11, SEC61A1, EIF1AX, G6PC3, SNU13, NPM1, DMP1, PTP4A1, KIF22, MSI2, APBB1IP, SLC52A2, CAVIN1, ERLEC1, TMEM50A, CACYBP, MCM3, AP2B1, HSP90AA1, SLC25A39, MAFB, MDFI, CD79B, VMA21, COX4I1, ADM, MZT1, PCBP1, CALR, NAA38, CD93, PRPF19, CNDP2, UBE2C, HNRNPH3, VIM, MRPL22, RPS15, TMPO, RACGAP1, PARVG, COL5A1, MRPL12, MRFAP1, B2M, SGK1, NDUFS5, SNORC, MED30, FKBP3, TUBA1A, CTSA, CLN6, DEGS1, SHMT2, DCTN3, MPP1, COL10A1, ALG8, INSR, HSD17B11, MRPS6, IFITM2, FSTL1, APMAP, NPM3, ECHS1, ACTR3, IGLL1, TAX1BP3, LGALS1, ID3, TCEAL4, CMC2, SERF2, SGCB, MNDA, SFRP4, TYMP, SRPX, NME2, SCIN, MZB1, EGFL7, RSRC1, CD248, GMDS, ARL6IP1, CDKN2D, SEPTIN9, DKC1, CLIC4, IGF2, TSPAN6, UBAC1, PSMD8, SON, ZNF428, H3-3A, ARPC1A, EIF4G1, CNIH4, PPIF, ETS1, CTSZ, RPS18, PLOD3, MARCKS, FLT1, MAPK1IP1L, NUTF2, EIF3G, SCAF11, PCOLCE, MAP2K1, TAX1BP1, CIB1, AHSP, CENPE, ISCU, CAV1, BAMBI, NDUFB1, SCARB2, PDGFRL, EXTL2, EIPR1, RBP1, TCEAL9, VASP, PALLD, SPDL1, NOP53, HBM, FSCN1, PPT1, RNASEH2A, PSMB6, MGMT, LCP1, COPS6, SPTBN1, MGST3, DDAH2, YIF1A, CTNNAL1, LPAR4, TLN1, SLC7A10, P4HB, LIMD2, GRAMD1A, HAGH, PCDH17, CD9, GPRC5C, SLC2A1, DDX18, TSPO, PROCR, AP2S1, RSRC2, PHLDA1, ATP5MC1, GYPB, HNRNPF, ATP5F1B, TCEA3, ACTB, RPL9, PCDH9, ARL6IP6, HBG1, CCND1, RTN4, HNMT, SPC25, ERGIC1, SRP14, MVB12A, LAMA4, PTX3, AURKB, CDH13, CDCA3, CDK2AP1, SERPINB1, RASGRP3, SYNGR1, CDCA7L, PPP2CA, SLC17A9, UROD, BGLAP, CERCAM, PIN1, NEDD8, TMEM255B, TSN, SVIP, RCN2, MMP23B, EIF5A, GADD45A, PRC1, TMX1, PPIG, COX7A1, NNMT, IER3, TCIRG1, PPP1R15A, AAK1, RHAG, CKAP2, RPS2, HMGN5, CFAP20, PSMB9, CDC42EP3, ITGB3BP, ZFHX4, RPL4, ARLN, PHGDH, LSM2, RHEB, CENPH, PHF5A, HAS2, HBQ1, SLC25A37, RHOBTB3, TBCB, GGNBP2, PDCD11, SPP1, HK1, XRN2, PSME2, FXYD5, MRPS21, PRMT2, MACROH2A1, SSRP1, LBR, RPS3, TSPAN13, GANAB, RAB8A, RAI14, RPN1, EMP1, COL9A2, CCT2, DENR, CRISPLD1, RAB1A, BLVRB, ATP5F1A, SSNA1, IFITM1, IFT25, ADI1, CAPZA1, AAMDC, RCN3, PRDX6, APLP2, ITGB1BP1, EEF1E1, HNRNPM, IGFBP4, CYP1B1, TXN, FEN1, PBK, RHOG, DMTN, CRIP1, BCL7C, HSPG2, FBLN2, UBE2S, TPM4, COMP, SP7, NARF, DIO2, GNB4, THRAP3, UBE2D1, CENPA, HIF1A, CREB3L1, RPS29, H3-3B, DYNC1I2, AMD1, HMGB2, SMARCA1, MIS18BP1, SDF2L1, PSMA4, TUSC3, CIAO2B, YPEL5, FOS, PCBP2, TRMT112, SULT1C4, FHL1, YBX1, AP1S2, MESD, GPX7, CLNS1A, EIF3F, HNRNPDL, NOP56, MAGOH, NFIC, COL1A2, FKBP14, HLA-A, HNRNPU, PAXX, MED21, CTHRC1, SLC3A2, FKBP10, ARF5, YWHAB, TUBB, SLC38A2, KCNH2, PAICS, MFGE8, LPAR6, TWSG1, NUP62, FBXO7, DPT, FKBP4, SELENOK, MT-CYB, VBP1, RPS14, DEK, LST1, SPON2, HLA-DRB1, BCAM, GSN, PTH1R, GYPC, CKB, CMTM6, FCGRT, UROS, GPX8, SEC11C, COL11A2, FABP5, RPS9, TPX2, RBM3, SLC27A3, RPLP1, TPI1, PHPT1, DLX5, KIF5B, SSB, TUBA1C, TOMM22, AKR7A2, RAB5IF, MT-ND4, SOX7, LGALS3BP, DBI, COL15A1, EIF3E, ANAPC11, RNPS1, ID1, CDC42EP1, BIRC5, PNRC2, MRPL51, MDH1, EMC10, RPL15, ACTL6A, ARHGDIB, SNRPD2, POLD2, ARPC4, PFDN2, NUDCD2, CENPM, OAZ1, CGREF1, HBB, COPZ2, MRPL14, PYCR1, HP1BP3, CARD8, STK4, MYO10, CRELD2, SIVA1, ETFB, ISG15, EIF6, MKI67, HMGN1, LSP1, MRPS26, TMEM263, RPL38, THBS2, TMED9, PLK2, SERPING1, BUB3, COL11A1, ENTPD3, TMED10, H4C3, ADH5, PGRMC1, ARPC3, SEPTIN7, COX7B, HBG2, SMC3, HEMGN, S100A16, CALCRL, RAB11B, XTBD1, PRSS57, SRPRB, COMMD2, RPL13A, CTTN, IL6ST, S100A8, CHD2, RPA3, OMD, CKLF, CALM1, BCL7A, PGK1, PIGT, SMARCB1, POLR2F, MTCH2, SPINT2, AHCYL1, IGFBP5, RCC2, GINS2, DCAF7, TENT5A, COMMD4, SMARCE1, CYBA, PFN1, CFL1, MMP13, IGFBP6, UCP2, RPS27, ANP32A, SRSF9, CLDN5, RNASE1, MT-ATP6, TMED3, RTN3, RACK1, PFKL, ESAM, NDNF, C5orf15, RPS19, H1-4, CBX1, COL4A1, PTMA, CNPY2, UBE2N, SPARC, TLCD4, TALDO1, RSL24D1, UBA2, SMARCC1, HBA2, CLEC11A, PTGES3, EIF2S3, NT5E, CORO1A, PRDX5, MRC2, AEBP1, PDIA3, PANX3, ALDOA, ASPH, FAM178B, U2AF1, CD320, TUBB4B, MS4A1, IL7R, ARPP19, PDGFRB, RPL32, RPS21, CMTM8, EDIL3, ASPSCR1, NDUFV2, MLEC, RPS15A, ADA, MAGOHB, RPS8, CALM2, EIF3A, PDLIM1, COL12A1, AURKAIP1, UBB, RAN, G3BP1, COPE, GPX4, PTPRD, PDAP1, ATAD2, TIMM13, RPL17, TUBA1B, PSMD9, PPIB, GATA1, MELTF, RAP2B, PLK1, GASK1B, TFAM, OS9, CRABP2, BTG3, EBF1, FKBP1A, ALPL, TCF7L2, CHCHD3, MORF4L2, PSMA3, PGLS, PGAM1, SLC25A5, TMEM109, DAAM1, SREK1, BSG, PHB1, DTYMK, DSTN, NOP10, ZFP36L1, FGFBP2, HNRNPC, SMOX, IFNAR1, LAMTOR5, JUP, SRGN, ENPP2, ANP32B, PPP3CA, DUSP1, PRRX1, RABAC1, RPS26, PNOC, PIM3, LDB2, MAD2L2, POLR2K, CDH2, TF, AKIRIN2, OGFOD3, SLTM, KIF20B, RPL35A, PSMG1, H1-3, FNDC1, PCOLCE2, IL32, CTNNB1, PYCR2, PPP1CB, C1QBP, HSPA5, CCDC167, HEY1, YWHAQ, TSPAN15, MXRA5, TRA2B, SLC25A3, PLAT, XRCC5, RAD23A, DDX24, COL1A1, HLA-DRA, CPE, MLLT3, HBZ, NKG7, FAH, HYAL2, MRPL18, RASGRP2, IFI16, CDKN3, WIF1, YIF1B, PDCD5, NET1, CCT4, SERINC5, S100A13, DNAJB9, APEX1, HLA-DQB1, SKP1, TP53I13, SNRPA1, PCNA, PLP2, SOCS3, CDK1, C12orf75, BANF1, BPGM, PSMA2, EVL, PLAC9, RNASE2, EIF4E, MT-ND5, IMPDH2, CST3, KCNMA1, ALDH18A1, COA1, SMS, PSMD4, LGALS3, DCTPP1, TIMM50, COL22A1, WDR1, POLR2L, GUK1, EMP2, TMEM208, CENPF, SAMHD1, ARPC1B, PHF14, HAPLN1, SKA2, UQCRQ, CUTA, NDUFV1, COTL1, NUDT1, SLC29A1, RPL39L, CALU, FRMD6, SLC1A5, COL24A1, USP1, LRRC17, HELLS, CCT3, SUMO3, H2AC6, FAAP20, THBS1, CTSB, TXNL4A, DEPDC1, GAR1, MDH2, RND3, NEURL1B, CAPZB, NOL7, SNRNP27, TSPAN7, TMEM167A, NDUFS6, COX20, BCAP29, VCAN, ARF4, KDELR2, BGN, DHX9, KPNB1, NRP2, RRM2, COX6C, MKKS, MICOS10, COL5A2, TUFM, HMGB1, CD52, KLK4, WDR83OS, ARHGAP29, TSPAN4, NIFK, ZYX, THY1, CCNDBP1, RPL22, CCDC80, RDX, TMEM237, VASN, PLPP3, PNISR, VEGFA, GTF3A, RFESD, NPB, HNRNPK, ITM2B, NCOA7, EIF4EBP1, APOE, CCNB2, FAT1, NSL1, SELENOT, CD69, ZWINT, UGDH, P4HA1, POU2AF1, CKS2, PLAAT4, HNRNPA0, PECAM1, MRPL13, AURKA, S100A9, OPN3, CPOX, RPL36AL, RPL10A, KLF10, PCMT1, GIMAP7, ELP5, DDX46, MSRB1, LMAN1, RPL8, FKBP11, COL6A1, TMA7, MAD2L1, SRA1, TXNDC12, HACD3, EIF2S1, SPCS3, UQCRH, PLTP, MRPL3, RPL27A, SMARCA4, HPF1, CCDC34, CDCA4, PPP4C, ELOC, PRTN3, LEPROT, TCL1A, PLEKHJ1, BST2, ILF3, NASP, ITGB2, SNRPD3, MRPL57, ANXA5, CANX, ADAM15, FLNA, KAZALD1, LRRFIP2, C1QTNF1, ENTPD1, TFPI, GSTP1, MINPP1, NONO, UBE2V2, UBE2E3, SDC4, EIF3D, PGF, SUB1, H1-2, DDX21, PFDN4, ARF6, NOTCH4, G2E3, IMMP1L, RAMP2, SPRY1, ATP1B3, SNAI2, AP1M1, COL13A1, STRAP, LIMCH1, SCARA3, TRIR, ILK, VDAC1, BTF3, TGFBR2, EIF4A1, S100A4, U2SURP, CDH5, RGS3, ATP6AP2, ARRDC3, CAP1, MZT2A, GJA1, PARK7, CMIP, TAF9, PSMC3, IFT20, MORF4L1, CENPW, RPSA, SF3B5, AOC2, MAP3K7CL, CNOT7, EML4, DDX17, CCN2, UXS1, CCT8, TUBB2A, RAB34, MBOAT2, UBE2T, SUPT16H, PLIN3, C1QTNF3, SLC36A2, SLC38A1, H2AC25, ACAN, CNOT9, EPB41L2, ELF1, LAPTM4B, IER3IP1, SRSF2, HSPD1, OSTC, CD72, CEMIP2, NACA, H2AX, CAVIN2, PTPRZ1, MFAP2, CA3, DYNLT1, POLR2G, GSTO1, HMGB3, SEMA3B, FLI1, MPO, SEC11A, FXYD1, PTTG1, SEC62, DCN, ANXA6, SNRPF, H2AZ1, PDLIM5, HSPE1, CD79A, LAPTM4A, CTNND1, LMAN2, CD37, CAMK2D, EIF5, METTL9, ATP5F1D, SERBP1, CDC42, SSBP2, RPL30, COL2A1, SAE1, PRKDC, HDLBP, SGMS2, ARGLU1, TUBB6, HBA1, ALDH7A1, EXOSC8, MYL6, ARL2, SH3BGRL3, GPX1, GAPDH, FAM133B, PPP1CC, GOLM1, FUCA2, RPL10, SMPD3, TIMP3, SMC4, YWHAE, MTDH, KRT10, PSMA1, EBNA1BP2, FAU, PHEX, PIH1D1, LAPTM5, MTF2, TIE1, MRPS10, CD36, PRPF40A, PTGES, SNRPD1, NAP1L1, DRAP1, CBX3, MARCKSL1, CNP, TIMP1, SOD2, RBM39, KIFC1, MYL9, LSM4, VPS26A, C1orf56, TNFRSF1A, ICAM2, SERPINF1, RPS6, EMILIN1, PRSS35, EIF4H, HSPA8, RAD21, RPS24, ANO5, SEPTIN6, TM4SF1, ASPM, PTP4A2, OLFML2B, TMEM98, CYCS, HSP90AB1, ACSL3, HCLS1, ADRM1, ADAMTS9, CCT7, ZCCHC7, MYO1B, CDK4, CENPK, AHNAK, PSMA5, LAT2, TMOD2, TRABD, EEF1B2, HDAC2, GMNN, EEF1A1, COL16A1, CARD16, SDCBP, NDUFB10, SLC25A6, TGFBI, CCDC14, VAMP5, HNRNPA3, CHAD, EPDR1, NDFIP1, FYRD1, HNRNPA1L2, ESD, MYC, TNFRSF12A, PODNL1, SSR2, HLA-B, TCF4, RHBDL2, ATP5MC3, TMEM106C, TPR, AZU1, C11orf58, SLC39A7, MAPRE1, FAM107B, HSD17B10, GPC1, ARPC2, VKORC1, LSM7, SEC61G, APOC1, HCK, MBNL1, RPL3, DUSP6, ITGA10, COPZ1, SLC2A3, TCEA1, RPL36A, KHDRBS1, CCNA2, CKAP4, UQCC2, FUBP1, KCTD12, QRSL1, NME1, GADD45B, CNPY3, CNBP, RASSF1, CADM1, HMBS, SERPINA1, GTF3C6, IKBIP, RPL36, CTNNBL1, SDHC, SERPINH1, ATP5MC2
